Paper: PMC12721125 (part 53 of 164)
Source: Rummagene, which extracts columns of genes from supplementary tables. Genes are given as human symbols even where the study used another organism, and not in the table's order.

Column: peerj-13-20467-s006.xlsx-c5_go_v2023_2_Hs_symbols-Unnamed_130
Genes (1221): NSUN5, TOR1AIP1, ODAD1, LIMK1, PROZ, CIROP, RFTN1, CCL19, GABRA1, PRG2, SNW1, KLHL41, EXOC2, NUP88, NRG1, PRKRA, SLC5A8, MTMR2, SMPDL3A, LPCAT3, CYP2J2, SLC6A12, IQGAP1, UFM1, SMARCD1, PNLDC1, PHPT1, C21orf91, FGL2, CYP19A1, CALM3, CEP85, ATRAID, CCR7, COPE, PBX1, SLC7A10, RPH3A, BLTP1, CD40, TMEM50A, TUBG2, PKLR, G6PD, LEMD3, LIMS1, S100A9, KCNMB2, BMP10, SPAG1, NR0B2, DENND2C, KCNE1, EDN1, UIMC1, APOBEC1, MMP3, DOP1B, H1-1, BRCA1, DPY19L3, TERT, GLRX3, CALM2, PDXP, FLCN, CHST3, CRIM1, S100A14, CNTN5, CYTH4, PIGK, BLOC1S6, EPPIN, RRM1, RAB8B, NDUFS3, TNFRSF21, BMP6, NDUFAF4, MKRN2, NUP62, PRMT1, TRIM32, MMP2, PTGES2, ESYT3, CD79A, TYW5, TGFB1, LPAR1, KLRC1, INS, MUC20, YES1, NPTN, TEP1, CAPZA2, SNX8, TMEM14C, HAMP, SRSF7, CCND2, SLC24A5, KMT2D, THY1, CRYM, PLXNB2, SEC14L2, TNFSF13, LAMP1, EEF2KMT, BID, CLN6, PLCD1, NAGLU, KCNK15, CD160, ATP6V1G1, PFN1, DHX38, DUSP6, SEMA3C, PICK1, VKORC1, CAMK4, HLX, ATP6V1H, CHTOP, PARD3B, DCXR, CEP63, ERCC6L2, KMT5B, GMNN, OR2A2, CAB39, PDE2A, SNAI2, QKI, CRK, EFEMP2, TLR2, FGF23, TNNI1, VPS4B, SKI, COMP, RAB11FIP5, RPL38, RPA4, ARHGEF11, NLRC3, YY1, HTR1A, NOP53, LFNG, ATP1A2, GALNT10, NABP2, HTRA2, TLR1, POFUT1, MCMBP, NPY5R, TIMELESS, SLC12A7, FOXP1, MCM9, CDH2, RETREG1, FYN, GOLPH3, GATA3, MAOB, NSD2, SRMS, F8A2, CSK, CD274, HOXA5, SSTR4, ATP5F1C, NPR2, TAF9, PAPPA, TIMP3, OBSL1, ERBB2, CXCR6, EFNB3, TRIP13, TCF7L2, LLGL2, IL4I1, LAMC1, BACE1, DEFA1B, SIN3A, FGFRL1, EDF1, DNMT3A, SLC25A51, ZBTB24, PTPN20, SLC47A2, FAF1, BMF, FERMT2, SMARCA4, POLA2, MYL12B, DCTN2, CACNA1I, KCNN4, VTI1A, RUVBL1, AQP1, MYO9A, MIEF1, ITGB1BP1, FEM1B, GCLC, PIBF1, CNST, TBX2, EEF2K, FGR, LTBP2, AGMAT, SDF4, C1RL, PLA2G3, CDC42, GPR68, PAH, TUBB4B, CAMSAP3, IFI16, CA9, TSHR, CLSTN3, ZP3, CREBBP, PTH, BARHL1, KIT, NKX2-2, P2RY6, NOTCH1, CD209, SYT5, RHBDF1, PLA2G10, WFS1, CCP110, TRPM1, KDSR, BMX, DNAJC17, KCNG3, SLC35B1, RPS6KA6, HAS2, P2RY11, SPAG5, SYT10, SLC27A2, DVL1, MRPL58, EPB41L5, LGALS3, JAM3, PKP4, COG2, EIF6, SLC27A5, EXOSC5, CD4, NANOS3, SIRT3, TMSB15A, DISC1, ELANE, RAB1A, PAFAH1B2, IFNA13, SLITRK6, PDLIM4, BECN1, POT1, CD83, ATOH1, GEMIN7, LIME1, GRM5, KRTAP2-3, HRH1, DNM3, HDAC1, FOXP3, FGG, SAXO1, PPARD, RIPOR2, TLR4, HBEGF, DCLRE1C, CCDC62, DNAJC30, RTTN, CDC27, CIB1, C5AR1, MYRF, KLHDC10, SFRP1, GNL3L, MAP1LC3C, CTSV, MORC1, CHRNA9, LTBR, KLRK1, CATSPERB, EMILIN1, CEP89, SCN8A, UCHL5, FUZ, AKR1D1, EFNA5, MIER1, GABRA6, EIF4E2, SMPD2, CGAS, PPP2CA, XDH, LAMTOR2, PGAM2, CENPQ, CAV1, CDYL2, BMPR1B, CASR, OSBPL6, EIF4A3, NR2E3, SIRT5, RAC1, CGB3, ARV1, FAT1, RAMP3, CCL7, NEO1, CLIC5, SMAD7, OR2D2, SPTLC2, CRB3, SNRPD2, CORO1C, DUOX2, GEMIN5, LRRC38, ATP13A2, LCMT1, PTK2, TFAP2B, STAT6, PPP1R3D, PPP1R14D, AK1, SLC6A3, ONECUT2, ZDHHC4, INO80C, PER2, GPX6, SH3PXD2B, KIF11, P2RX7, NGRN, GRIK2, SFRP2, CSTPP1, IL33R, COL8A2, DYRK2, MAPK8, BOK, TIMP2, FLRT3, RPS25, GIPR, CDH7, CACTIN, PLXNA1, CTSH, IRF2BP2, GRK2, HTR2A, PRM1, RCC1, NR1H3, SIRT1, GLRB, CNTF, NECTIN4, GGA2, GPKOW, SRI, ATP5F1E, DNAAF1, BBS2, RABGEF1, ETV6, IFNL2, WNT5A, WFDC12, HAUS8, M6PR, DRD2, ITGA1, DHRS9, PAWR, SLIT1, SAFB2, MMP13, RANGAP1, TSPY3, RPL37A, TWIST1, CKAP2, TEK, FGF2, GUCY1A2, OSM, IFIT5, CHD6, PRR7, CCL24, PHF10, SF1, MET, IL12B, DBF4B, CDC42SE1, CPN1, IL23R, WDR48, INHBA, MCCC2, ISL1, NAA11, CLEC7A, FBLN7, CD300E, SLC45A3, DAPK1, RANGRF, CKM, SLC27A1, NKX3-2, SERP2, PEF1, ISG15, CDC6, NR1H4, LMAN1, SEMA5A, ATP6V1C1, PIP5K1A, NDUFB6, TERF2, CPT1B, KLK6, IBTK, SERPINA3, LIF, KLRC4-KLRK1, DNAH8, UBR3, GATA6, CXCR4, WNT11, LRRK2, PPP3R1, CCND1, IGF2, WDFY2, SPRTN, KCNA2, DCSTAMP, CD300LF, OR10A3, MRPL49, SHISA2, ARHGEF28, PSEN2, CYP1B1, CARD19, LRRK1, ATP8B1, TIE1, ARL14, PCIF1, MAPT, RASAL3, COL16A1, SLC5A12, EIF2B4, SHTN1, BPIFC, PPP1R9B, IFT54, HRAS, MT-ND2, HLA-DMA, KCNK1, GDF5, HTT, CAPN1, RPLP1, SERHL2, GAS2L1, STX8, PPP3CC, CUL4A, SCAP, PLCZ1, ATP6V1B2, GRK5, CPPED1, NLGN1, PPBP, FKBP15, MBOAT1, ARL8A, CDA, CNNM1, TEAD2, CARD14, PDZRN3, PLIN5, LSM2, DGKE, TMEM98, CTSS, ERCC3, DRD4, DDX4, RAPSN, PHF20L1, PDCD6, RCOR1, ARL1, PTPN6, SMN1, LRP4, IL6, SMURF1, WAS, C2CD5, GBA1, FGF18, CBLN1, USP50, WNT7A, TNFAIP3, BAIAP2L2, PRNP, KDM4A, GHRL, SEZ6, HEXB, USH2A, GNAZ, EEF1E1, TMED2, LMAN2, TTC7B, STRA8, HEMK2, HLA-E, UBL5, CERS2, VDR, GPR18, WNT1, AK5, WNK3, EFNA1, MAP1B, TGFBR3, CRAT, EPHB2, IL23A, MLH1, NANOG, SLC25A30, TNF, PAFAH1B1, TCF21, ITGB3, GNAI1, NNMT, SMCR8, ZDHHC3, APOE, SLC17A7, ERG, SLURP1, KDM2B, MECP2, FITM2, RAB11FIP4, CPNE3, MED22, SERPINF2, WHAMM, SMCP, CLIC2, KIF2B, CRABP2, CHURC1, SYK, SHROOM1, CYFIP1, NTSR1, CYP26B1, NOA1, ATP6V1F, VHL, TFIP11, WNT7B, GPER1, PLCG2, GCKR, MOS, FOXL2, SLC26A6, RAB8A, CDK7, LIPI, NLRC4, IGF2R, BMP4, SLC10A5, SLC1A1, CISD2, CHD7, SMPD1, IL4R, KLK3, DYNC1I1, CREB3L3, FZD5, SOX10, BBS1, KCTD2, TTC4, CAV3, TG, IVD, ROCK1, MYH8, MED31, CD1D, DPYSL3, TAFA3, GCA, PLB1, INO80, BRAF, WLS, RBCK1, EIF4EBP2, DHRS2, CTSK, PIK3AP1, CA4, HSPA8, NCK1, IP6K1, HTRA1, FICD, TELO2, JARID2, PRKAR2B, ENO1, DCTN1, CENPF, SMO, CAMK2A, CNOT4, FAM20B, KLRD1, CCL2, FUT6, GLUD2, RPA1, EBI3, PLG, FCGR1A, MAP1LC3A, ST6GAL1, USP34, RARA, CRLF1, IL33, SEMA4A, ORMDL3, PTPN11, SLC6A9, DPF1, SLC27A4, GPR119, PRMT3, MBTPS1, PLCE1, COLEC12, BMS1, STOML2, C4BPB, MPPE1, STOM, NTN1, DAG1, FARP2, ITGAM, LZTS2, ATF6, CYBB, PAK2, STC2, NFATC2, SOX9, CD84, EDN3, DNM1, FFAR2, PTTG1IP, CNGA1, KL, NUAK1, ATP1B2, CCRL2, ASCL1, RNF4, TENT5A, SMAD4, KCNJ11, RGPD5, TNR, CFAP65, LACRT, PTGS2, ZBTB1, CDK12, USP17L19, MSH2, EP300, LRRC7, CFAP210, LYPLA1, GPATCH3, DIAPH3, ELOVL5, CASP1, CHD5, IMMP2L, AZU1, CREB1, WARS2, GRINA, RD3, UGT1A1, RIPK3, PNLIPRP3, HMGB1, CCDC22, GRB2, GOLGA2, MMP16, IRGM, PPP1R9A, MAZ, CAPG, CDK5R1, EIF2AK3, PRKCB, SORL1, NDP, RBP4, CD177, BOLL, NDFIP1, FUT1, PKM, IL15, HPS4, EXT1, ZC3HAV1, SPTBN4, EPHA3, MAD2L1BP, CASP3, CACNB2, HNF1B, PRKD1, PRLR, NDUFV1, LY9, PDHX, SNCA, ATP6AP2, BRD7, CALM1, NUPR1, SFTPD, FXYD1, ECT2, HOXD9, H2BC1, NLGN3, HSPA1A, TRAF5, INTS2, CACNA1H, DPP4, RACGAP1, TLR6, IGBP1, C3AR1, GRIN2C, GNG3, CCL1, UFC1, SLC12A5, ICAM1, CD36, HSD3B1, KLF4, CDKN1A, SPTBN1, MCL1, MS4A1, ALG6, CRYAB, PRKDC, PGLYRP2, PRDM7, IKBKE, CAPRIN2, DDX1, TRIM63, PRC1, CDON, ITGAD, HCLS1, SLC22A1, CTR9, ZDHHC14, S100A4, METTL16, EI24, GRHL1, VAV2, TNP1, EREG, USP26, ZBTB7B, TOM1L1, IMPDH1, SLC15A4, AURKB, LARP1, SGF29, H2BC7, CCDC136, ROCK2, CELF4, TREML4, FANCG, PPARG, NSUN2, MSMO1, MDFIC, OR51E2, LCE2B, CATSPER3, P2RX3, IRAK3, YOD1, RECK, ATP1B1, MCC, CLCN4, ZFP36L1, CXCL11, PPP1R35, ENG, NPM1, C1QTNF1, CCL5, TRPC5, PGR, PCM1, STK3, DIO3, NCK2, LRRC4B, VTI1B, SLFN12, COMMD6, BMAL2, NMS, SDHB, TTYH2, ATP1A1, DNAJB2, IFT22, KLF7, TIRAP, CCNG2, IFNG, SLC19A1, DDOST, PCNA, SRF, LONRF1, NET1, NTS, DLG2, ID2, CPAP, E2F5, POPDC2, HSD17B1, EGFR, PHB2, RAD52, H4C15, CARHSP1, GABRA5, IRS2, RASSF9, COPG1, GNRH1, GABRE, TAF3, WT1, HINFP, SIRT6, LYN, RFFL, F11R, SLC16A7, PRDM8, TEX22, NDUFA8, GSDMD, CACUL1, RAB6C, CYP2A13, JAK2, DUSP10, FHL1, ATP6V1E2, PRKN, OSTN, BIK, METTL4, ATP8B2, GBP3, ENDOG, TGFBR3L, MEF2C, CDK2AP2, TRIB2, HPCA, SFTPA1, TMEM106B, HLA-DQB1, BMPR1A, CDH23, INSR, NTF3, KLHL25, HPN, DAPL1, SLC5A6, SLC9A9, DYNLL2, HSD3B2, PRKAA1, DCTD, CD44, MYO1A, CCR1, ZC3H12D, MPV17L, CYCS, NDUFS7, PDE4B, MND1, FCN1, TTLL3, RBMY1F, MYCBPAP, SLC6A4, DLG1, P4HA2, NUF2, PADI2, ATP5PD, MIB1, CTNNB1, PIGM, CRKL, FDXR, FZD6, RIMS2, CALCOCO2, ITGAL, SNF8, USPL1, PGRMC2, TIGAR, LRRC52, TMEM175, COL23A1, NTMT1, WNT3A, PLAU, UFL1, TGFA, EPHA8, CCR8, IDH1, CYP2W1, CDK5, ATP2B1, EDC3, CISD1, ARMC1, GRIN2A, TMEM170B, CLCN2, DUOX1, PAX6, GTF2A1L, KDM5A, RYR1, CDK3, BCAM, GK2, NPNT, CACNA1S, SLC4A4, ERN2, CSF2, HIF1A, CAMK2D, GLT8D2, PRKACA, RTF1, CSRP2, HDHD5, SPTA1, TNK2, KLC4, DDX3X, TSPO, GLUD1, CLN3, TGOLN2, CCAR2, PRKCA, NODAL, TERF1, CDH1, MAD2L1, KCNH6, FBXO5, JUP, SLC9B2, CDC20, ZW10, SH3RF2, SLC35D3, FBLN5, PARN, PCTP, P2RX5, SLC6A18, SASS6, NUDT18, IL4, FN1, NUDT12, FCER1A, ATP5F1A, GRB7, SLC1A7, OR1A2, TLR7, PTPN23, BCL2, CALR3, SLC52A2, HIP1, CDK2, CDH26, RTN4, RAB22A, RGS4, DNAJC19, LRP1, PCDHGA10, TRIP4, POPDC1, TFRC, RAD51, B2M, CFHR2, RPP25L, KCNB1, CYP11B2, HSD17B3, ETNPPL, TRARG1, PLPP1, UHMK1, SIRT2, CCNF, KIF1B, ELL3, GRP, FBXO25, STX19, MT3, ATP8B3, CHP1, BCL2L11, SSH3, CDK2AP1, BECN2, PIK3C2B, ALOX15B, RAP2B, BAIAP2, FAP, RPGRIP1, SH3RF1, SLC25A20, MED1, SPINT1, DNAJA1, GPR31, HRNR, CLIC4, SDR42E1, MAPRE3, CSNK1A1, UGT1A8, HEYL, FGF10, CXCL3, FLT3, RIF1, RCOR3, CEP43, LRIG1, DEFB124, MRTFB, NDUFA2, SLC2A3, NECTIN3, LBP, CDCA4, PPP3CB, SMG6, OBSCN, DBR1, TSC2, FEM1A, NKX2-5, SLC10A2, CLK1, ITGB8, MTMR7, RIPK2, SLC4A10, IL2, LGALS9, SEMA4D, SREBF2, IREB2, SOX8, IFT20, PSRC1, CALR, MAFB, CEP120, CCT2, ERAP1, SIX2, TBC1D20, XCL2, TAF1, ATP6V0D1, FBXO38, IFT80, ST3GAL1, OC90, BIRC6, ERN1

Column: peerj-13-20467-s006.xlsx-c5_go_v2023_2_Hs_symbols-Unnamed_131
Genes (1210): LMNA, PMEPA1, ERCC4, CLNK, PTPN11, RARB, CLMP, HIF1A, PRKCG, FLII, FAM20A, CHUK, KLRD1, CNTN6, CCDC34, WDR82, CTSK, PLXNA3, EHMT1, BID, PIGN, XBP1, GOPC, CUL3, CHD7, STMN1, IL18, TMBIM6, FPR2, RNF2, TYSND1, CEP126, SLC12A6, VIL1, TLR7, PASK, CCDC102B, POFUT3, STAU1, MED12, WNT3, EXOSC6, CCL11, MT-ND2, BLK, PRODH, PAK6, RANBP1, OR1B1, PRIMPOL, PLCG1, C5AR1, IMPACT, RABEP2, CORIN, APP, ITGAE, WDR48, TFR2, MAGED1, CDK2AP2, GRIA1, RAB12, KCNMB4, HTR2A, GON4L, H4C16, CNTN1, GPX7, CEMIP, TNIK, CLK2, CXCL12, DAXX, LGI3, HRG, MFNG, LRP2, USP36, AUH, DKK1, SPART, MLLT3, GSTM3, GCG, CASTOR1, UBB, CR1, CYP8B1, TNIP2, IQGAP2, CRLF2, CHEK1, SPTBN5, CD86, PDAP1, KLHDC2, INPP5K, HYOU1, VPS11, ATP2A1, SMN2, PTGES3, SEMA5B, BRSK1, OR2D3, FZD7, CRTAM, TMEM64, CYP4A11, GRIP1, PRKCE, CISD2, MYL2, SLC6A1, ATP6V0D2, FNBP1L, ARHGEF3, HIP1R, S100A7, MAP2K1, NTNG2, CD300H, VCP, CYLD, GFI1, PADI2, CD200, PRSS57, SEMA3C, GATA4, H2BC11, GABRE, CALM1, MYO1E, TMED3, CDS1, CCL1, FN1, ELOVL6, TINF2, FGF19, OGT, GHR, NDUFB7, IL10, TGFB1, SEMA5A, NDUFA9, SOCS1, CDADC1, SLC4A3, DLL1, DTNBP1, GNAI2, DSP, SLC6A4, ATP6V1F, HIF1AN, HDAC2, NDUFA1, CRACD, MAPT, MBOAT2, SNCA, POLD1, MEF2D, CRYZ, SRI, SOD2, PDGFC, PRMT1, MAD2L2, COPG2, FFAR4, MPP7, CAMK2N1, HYAL2, ATP6V1G1, B3GNT2, EFEMP2, TTK, CDH24, SLC16A8, SRPK1, SLC35B2, LRP1, WASF2, DDHD1, ARHGEF12, HSD17B4, RAN, CHST4, ID2, SLC27A2, IL11, FUT7, UFL1, CD2, EEF1G, GRSF1, LDOC1, PPP3R2, PNPT1, ATXN7, OCRL, FBXO27, NR2E1, DHRS2, MMP9, SYCP2, MDK, FGF10, RNF41, TOM1, DPYSL4, KCNK2, HCK, PTGES2, SMURF2, MRPL50, ATP1A2, IGFBP1, IFNL3, NTF4, BAIAP2L1, FAF2, HSPA1B, IGLL1, CD81, HSPD1, GPR4, EDN1, RUNX1, GAS2L2, TTYH3, CD22, LIMS2, PHB2, CCT3, EGLN2, PTPN9, EFNA5, IFI6, HTR2C, INTS3, ATP6V1D, GJA1, CD3D, GNA11, DNAJC6, SF3B3, C6orf120, PRORP, JAK1, CRNKL1, NUS1, PCSK9, MMP14, RNF31, WNT10A, CDH23, TMEM17, RTEL1, ATP2B2, MMP17, ASCL2, GP1BA, LRRC55, GNAI1, DST, RYR2, LPA, TRIB3, JADE1, CD36, CX3CR1, CCL8, ATP1B2, BIN1, RPLP2, TENM1, SORD, DAB1, CASP14, LYN, LRRC52, PPP3CC, COL3A1, PTPN3, STRIP2, CD46, NLGN4X, DNAH9, INSR, DUSP1, BMP2, FSTL1, SLC22A6, SASS6, PGLYRP3, NPHP1, SLC29A1, SHROOM2, FRZB, ITGAM, AKR7A2, HUWE1, RAB15, SH3RF3, PLA2G6, GPD1L, KDM6B, BORA, NLRP11, CEP97, SLC26A1, HLA-DQB2, SYT11, BMPR1B, DLC1, SCAPER, PIH1D1, MSH2, PELI1, MAP1S, KDR, CACNA1S, ITGB2, NOD2, NPC1, ITGA9, CDK3, PTN, MORC2, DNM1L, ILDR2, CABP1, MMP26, SGIP1, ZDHHC6, URM1, AK6, TNFSF4, DHRS3, EPHB2, CCR2, NLRP1, POGLUT1, ROR2, LMTK2, SYT6, CAMK1D, JAML, KCNK10, PRKD1, PYHIN1, ECT2, ATP5PF, FIS1, PARK7, LGALS3, TUBGCP2, NDUFV2, YARS1, RFPL1, CAPNS1, OSBPL8, TMEM102, MYO9B, EGR2, TYMS, GSTM2, DVL1, EPCAM, PAX2, VTN, PATL1, CPAP, ITGA2, THAP1, NAF1, SDHC, SH3RF2, PHF2, ERAP2, GABPA, GABRG1, IL1A, ZC3H12A, SPSB4, COL9A1, LYPD1, SLC1A1, CTLA4, UIMC1, STX1A, PNPLA1, STIL, TIMP1, ROMO1, CBLN1, ARMC10, SSBP1, SNRPD3, EMX1, MAPKAP1, SHARPIN, ESPL1, IFT172, FLT4, COLEC10, PRDM9, KLK5, NOTCH4, CAMK2A, SMPD3, JAK2, FCGR2B, DENND2D, RPGRIP1L, TULP3, DPF1, HMCES, STARD13, SLC27A3, HECTD1, BROX, DOCK10, CYP4F22, PIK3C3, TNP2, ATP5F1D, RUVBL2, YY1, IL5, SORL1, RADX, INS, EIF4E3, CKAP2, BBS2, GLI1, WRAP53, CTSG, CCL21, COMMD7, STX4, IL27, SLC25A17, DDB1, FZR1, CLIC3, CXCL5, FGG, ATXN3, GPLD1, PFN2, MECP2, FGF7, SHANK1, SLC30A10, NR4A3, EXT2, MAP2K6, CDKN1B, SNX18, ZFAT, SLC5A6, FCER1G, RERE, NUMA1, CRLF1, CRIPT, CDK6, SHISA3, ST3GAL2, CCNH, CSK, FKBP1A, IQCF1, ESCO1, LCE2C, ENPP1, GPRASP3, KCNK16, SFRP1, SLC6A2, TMEM250, SIRT6, GTF2H2, MYH9, MTPN, ERFE, PCMT1, SSPN, TIAM1, UTS2R, PDK1, REM1, MED23, CLASP1, VPS51, C9orf72, SEC14L2, SEMA6A, TSPY4, F8A3, HAVCR1, LMOD1, DAPK2, LRIG3, TBX20, CYP46A1, OGN, RIMS3, TIRAP, CLTA, LONRF2, RELN, HPS5, UBL4A, CDK1, ATP7A, ZCWPW1, DHX40, EEA1, RFTN2, GDF6, RAP2C, CYP3A4, FCN3, NOD1, TUSC2, GRAMD4, ZDHHC15, DHPS, GALNT11, CYP19A1, ESR1, SPTBN2, UVRAG, KIF5B, HSD3B2, IFNA14, CCL2, PSD, ID4, KCNQ1, DISP3, RAB21, ENY2, NCK2, LBR, PRSS22, POPDC3, BCL2L1, ODAD2, EIF2AK4, IL12RB1, RUFY3, MTARC1, DHX33, PIAS1, PLA2G1B, UGT1A3, IL20RB, PLD6, LRP5, SP100, DNMT1, CEBPA, SOX17, GCNT1, NDUFS8, EDNRA, SLC17A8, KIT, PCNT, DDX17, ST6GAL2, NOG, KCNIP2, BABAM1, NOTCH1, HEATR5A, MYO1D, FBLIM1, MSTN, FBLN1, CPTP, PTCH1, SLC10A6, STK4, CASP4, CATSPER4, BNIP1, BARHL2, HDAC9, CD14, CIB1, P4HA3, CUL4B, CCR9, TGFBR1, CCT2, TRIP6, PRKAA1, CDC7, CD33, SEMA3D, NEXN, HDAC6, VAMP2, TIMP4, KDM4C, ATP1B3, SLC37A1, POMGNT2, NCKAP1L, C3, CHD8, CRBN, WNT10B, NDUFA3, CHI3L1, DLG1, KLHL25, SMARCD2, PLAUR, TGFB2, NR1D1, TLR4, NGFR, SLN, RPS7, CIAPIN1, BCAN, DCAF13, UPF1, CKAP4, BTD, C1QTNF3, TNNI2, H2BC8, SLC7A11, DCXR, PICALM, CCND3, TMEM144, TMEM135, INHBB, E2F6, GABRA2, SLC9A1, PPP3R1, LSG1, SHTN1, RPA1, PPP1R3E, CTSL, CAPN10, DGKG, ELAVL1, ZFP36L2, RGPD6, CSF3R, PDPN, BAK1, ATPSCKMT, MED4, CRKL, MBTPS2, RPA4, TRIM11, CDK5, LTBR, SCARB2, PLA2G10, CASP5, CPO, OR2A4, PNLIP, COG3, IFT27, TMEM50B, SLC26A7, CAPN2, RPL26, BTK, OBSL1, COL24A1, RASGRP1, PAK1, RNF14, LTBP3, SDR42E2, KCTD21, ITCH, IRAK4, CYP2A6, RBMY1J, SSTR5, SPA17, TRPC6, CNNM2, IFNA2, OR2A25, LGALS8, RAB11A, MCMDC2, SLC39A12, XIAP, SLC9B1, CHRNB1, VAV3, HPS4, NCOR2, SMPDL3B, ALG8, GDF11, SERPINC1, PRL, PTH2R, P2RX4, IRF8, BMAL1, TSPO2, CYFIP1, NR1H4, ARL8B, CKMT1A, GNPNAT1, APOE, TGFBR3L, MBD3, PAFAH1B1, SINHCAF, BRCA2, PSCA, RAD51AP1, GRM7, KAT2A, NKX2-5, CYP26C1, SOX8, MAK, POLDIP2, MPPED2, TREM2, LARS1, SLC7A1, CATSPER1, ZP3, ZWILCH, FGF2, LOC102724560, METTL5, SMARCB1, ZMIZ1, INSRR, GPR173, HOXA11, LGALS9, DYRK3, SLC8A1, ARL17B, MT3, HTRA3, CACNB3, CALB1, LCA5, CAMKMT, WDR62, GNL1, CREB3L4, PIK3CA, INF2, RHO, RPH3A, EXOC3, WDR43, SOX9, LEP, CDH1, TLR9, SGPL1, SLC25A24, SLC5A9, OPRD1, KIF2C, FOXO4, CCNO, P3H4, PRM2, MT-ND3, MAG, RRM2B, BCLAF1, SELENOF, SEC24B, CDK5RAP3, SLC2A1, OR10A4, PPP2CB, SUMO1, SIDT2, SIRT4, SMAD6, HTATSF1, METTL3, GUCY1B1, CALCRL, KLRF1, MNS1, CETP, WNK4, NKD1, BRMS1, KLKB1, AGMO, CLSTN1, DUOX2, ENKUR, VDAC1, FBXO6, CD3E, BRCC3, DMWD, LACC1, TARDBP, SLC10A4, CHP2, RHOA, STING1, PLG, SALL4, PIM3, SFRP4, SIRT7, FASN, GLUL, SENP6, UGT1A9, PIF1, PRC1, TRAFD1, MCFD2, YARS2, IMPDH2, THBS1, CCR6, FERMT1, MAP2K4, ATP6V1G2, SLFN14, CCL7, CPT2, NAV2, KCNA3, GPR12, BAG4, TIMP3, CATSPERD, RAE1, ATG4A, CALM2, SPRY1, CPSF3, WNT5A, HMOX1, DLG5, FOLR1, AQP11, EPPK1, CAV2, POR, PCDHGA11, ATP1A3, GLRA1, B2M, GBP5, RPH3AL, IL4I1, RBBP7, TMC1, C1S, NUF2, NHP2, HSPA1A, CA5A, PALLD, NPM2, MIEF2, MSMO1, YIF1A, TOR1B, IL23R, GRIK3, FITM2, GRIN2B, CDH8, ERN2, CASP3, DEDD2, EEF1A1, CRK, ERCC8, HLA-G, GFER, EN1, ATP6V1C1, LCT, BMPR2, QTMAN, KASH5, TTLL8, KMO, SLC4A10, TAFAZZIN, NSUN3, NFATC3, PSEN1, SERPING1, HNRNPK, KCNE2, ODAD3, SOX10, CNOT6, CDK5R2, SPINT2, AK2, TAF4, MEIOSIN, DUOXA2, LRP8, CLCN5, EXOSC3, LARP4, CDCA2, IL16, RAB23, NDFIP2, DEFB104A, CDK4, OCA2, PTPN22, TOLLIP, PPP1R15A, PTGER1, EPHB4, PFKFB1, CALM3, KIF1C, DPY19L4, CIMIP4, UPF3A, CDC34, YWHAE, HPN, HSD17B10, TMOD3, CDC42SE2, CDKL3, IFITM1, PCID2, DND1, MYO10, SLC22A2, RRM1, IRS1, FGL1, CAPZA3, RC3H1, PSMD10, PIGL, TNK1, MECOM, HUS1, DCP2, NOVA2, LAMTOR3, DYSF, C1GALT1, C8G, CDX1, NUDT19, KIF14, FAM9A, SSB, DNAAF10, ZDHHC4, POF1B, KDM5B, DDX49, ATP8B4, SPICE1, RPP30, PLK2, PLEK, PPP1R9B, CIDEA, CRYL1, KLRK1, CLN8, CETN1, CFAP69, KLRB1, RIPK2, CLC, PLAAT4, TMSB15B, FSTL4, NGEF, PGK1, BNC2, BBS4, ENPP3, TRIM34, CTSH, EIF2B5, EPB41L5, ALOX5, PAPPA, SAXO2, PDZD7, SLC9C1, WFDC13, GABRA6, CLIC6, EFNB1, SLC4A11, TNF, GOLGA2, ARL11, WHAMM, FERMT2, CTSV, CFAP276, HAVCR2, PDCL3, RASGRF2, CDK5R1, ITGB1BP1, LRRK2, GRHL2, PEX13, CCL26, TRPM2, GSN, CYP27B1, NEUROD1, EXOC1, FBXL17, CTSW, BIRC7, TMEM119, PFKFB2, NAA15, ROCK2, SERPINH1, TERT, NR1H2, NKX6-1, KYAT1, MLH1, LRRN1, USP28, GEMIN8, TLR6, CBY1, HLA-DMB, TRIM46, DNLZ, CDHR1, EED, OXTR, VCAN, CALR, DPF2, RABAC1, KRTAP2-4, CNGA2, RBPJ, MAPK14, MCRS1, FLOT1, PDGFRB, FZD2, GSDME, IP6K2, PTPRF, P2RX7, CFHR3, NOTO, MAP1B, SLC6A13, KMT5C, KISS1, EXD2, WNT9A, TP53, NMT1, CARTPT, FMO1, SLIT2, DYNLT1, MTA1, SLC25A12, PRSS1, SLC28A1, INO80D, MC1R, PROX1, PLAT, MTMR3, ATP1B1, HACL1, CYBRD1, DBN1, KCNG4, CSH1, NCBP1, THBD, CTNND1, RBM47, P2RY12, ASIC1, RAP1A, PRKCD, CSRP3, REN, PRMT6, COPG1, CARD11, USP47, TENM4, HRH2, LSM4, BMP7, GHSR, AVP, STRA6, CD34, DARS1, WIF1, SDCBP, FEM1B, NAP1L1, CD40, EGF, CASC3, IGFBP3, FLT3, USP17L2, BEND6, TRAF6, FXYD3, GSK3B, SMPD2, LMAN2L, CER1, GBA1, PABPC1, ATP6V0A1, HAX1, CD79B, PARP1, BOK, FECH, RPS26, PEX2, NRL, RTN4R, CTTN, ISL1, TLR10, SNX14, WNK1, SIX4, RAB33B, SLAMF8, FBXO17, KRAS, CCN3, CEP131, PMS2, TYRP1, FBXO7, CAMK1, DYNC1LI1, ZFYVE1, RHAG, SPAG8, BMP10, KCNE1, DDAH1, RENBP, DCUN1D3, PAK2, CDC73, G6PD, INCA1, CST7, TPR, BAX, CAMTA1, SERPINB3, TFAP2A, STAMBPL1

Column: peerj-13-20467-s006.xlsx-c5_go_v2023_2_Hs_symbols-Unnamed_132
Genes (1209): SMPD4, KIFAP3, SIRT3, ATXN7L3, DNAJB1, TNF, TLR2, CCR1, GRM5, BAK1, GFUS, CALB1, EIF4G1, SLC2A2, BSG, MAP2K1, PPP3R1, ATP5PO, TCAF1, GPSM1, ERLEC1, POLD2, IQGAP1, METTL6, C1GALT1, SLC25A14, CRADD, CCR2, SNX16, ZNF580, SLC25A5, BMP10, RUNX3, SOCS5, SHROOM3, STARD8, GLUL, CYSLTR1, LILRA2, CDH1, DLL1, CNTN2, CALCRL, YBX3, RNF112, DAB2, GPR18, PATL2, KIF14, CCDC125, MED6, NTRK1, FGF9, LTV1, FURIN, INTS7, SORT1, NME6, RARA, CCDC38, YEATS4, PAXBP1, SIN3A, HAMP, MTMR4, CTLA4, HPS6, MTA2, BMPR2, SLC26A8, CFAP73, USP28, ALG9, LGMN, DGKA, CYFIP2, VPS18, ALOX5AP, ESR2, NDUFAF2, CAPN3, IL1A, DHX58, IL27, CYP4F2, USP8, KARS1, TMC2, PIAS2, RPTOR, FSTL4, DCPS, LPL, VSIG1, SLC5A7, PDCD10, RTN4RL1, PSMA8, DPF2, SLC34A1, IFNG, KIAA0319, ASIC2, TOM1L1, MT1A, AK7, SYNE3, TRIP6, EPHB2, H4C2, CDH2, P2RX2, MAGEA2, ARHGEF15, CCSAP, SLC6A5, S100A8, WNT6, SAXO1, NECTIN2, CNOT6L, CDH23, RHOA, FBXO3, RAP2A, CDK10, SYP, SMG1, NKX6-2, PSMD10, GRIA2, HLA-DRA, WDR19, PTPN22, PLB1, GNL2, MTM1, STX7, MTOR, DUSP18, C8orf44-SGK3, IKBKB, TRARG1, CYP3A5, PPARG, CRKL, NDFIP1, CLK4, RELN, SLC12A7, WNT3A, IBTK, PRDM14, OPHN1, KLHDC3, SMAD7, CAMSAP3, H2BC3, CAPRIN1, WDR4, EGR2, MBP, EPHA2, WASL, SMPD3, PHF8, SSH1, NR1H4, PGK2, OCLN, TM7SF3, CYP1A1, RPS3, CRTC1, FXR1, PNPLA2, BMF, PTBP1, CNNM3, TRPC7, SYNGAP1, IRAG2, CHMP6, LTF, VPS11, SNW1, PHF10, SDHD, YARS2, GMCL1, CLCA1, PSD2, TLR9, TMEM88, P2RY6, SHISA6, TRIM28, GTF2H2C, SOX9, SLC27A4, SEMA3E, PIK3CG, HHLA2, CCR7, GATA6, PEMT, FBXW8, CHRNA3, MCOLN1, PLK2, CHD9, DNAAF11, CDC5L, CD3E, CCL13, TGFBR2, SUPT5H, E2F7, FNIP1, CPTP, VIP, CAMK2N2, WT1, CTSL, ATP2A1, GPRC5B, LRRN3, ATP6V1H, ODF2, GRHL3, PTGER2, EIF2S1, SNCG, SHANK1, NEIL1, JAG1, RNF144A, TMED4, CD24, CKAP5, P2RX1, IPO11, KCNK12, CNGA3, EXO1, RNF5, NCSTN, CUL5, IRF1, TERF1, EEF2, CTNND2, LSR, VPS52, KEL, GHRL, NOS3, LTBP1, ROR1, GHRHR, ITGA3, SLC29A1, NAT10, MIPEP, MCL1, GDI2, MEX3D, GNAI3, PRKD1, EEF1A2, AVP, CREB5, RYR3, STC2, EZH2, AGPS, PVALEF, KCNQ2, SORL1, DDX20, ERBB4, CLASP2, JRK, WFDC1, NR0B2, SERPINF2, HORMAD1, WFDC2, SLC22A3, NXNL2, DNAI1, RPP38, TRAF6, ATP6V1D, ATP6V0A2, CYP27B1, B3GAT3, KDM5C, CD2AP, PIK3CB, CTDP1, SLC6A14, YY1, EIF4EBP1, KIR2DL4, ITGB2, MBNL1, TMSB15C, NKX6-1, IL23A, CKMT1B, NR1H3, TMEM107, CDK5, MT3, SELENOS, STUB1, IL2RA, PRPF19, CRK, STRN, FMO3, MYO6, SLCO4C1, TGFB1, CD209, CXCL9, CNKSR1, SMTNL1, PRKN, POLD1, RAB11FIP2, HERPUD1, COPS5, OSBP, CASTOR2, LCA5L, PTGIS, SLC1A1, KIT, RAB7A, CA4, UCP2, DDIT4, RHEB, SLC7A7, CASQ1, GDF7, PLAC8, GPI, RYK, TTC39B, CDCA5, VCPIP1, DNPH1, ZDHHC7, GBA2, SEMA7A, LEPR, NCKAP1L, RRM2B, ELOVL7, FAM20C, OR1G1, BRMS1L, CLN3, CUL7, TMEM190, NDUFA10, SLC23A2, TRPM4, CTSW, TPR, DTX3L, MEN1, LCN1, NOLC1, SEMA4C, PARP2, RPS27, HSPA1B, TG, UPF3B, NPY1R, USP10, C2CD3, SEMA6A, IK, IFNB1, FABP5, ATP2A2, KLRK1, CAMKK1, GIP, LAMTOR4, MYL3, SLC16A9, PPM1E, CSRP3, NLRP12, PTK2B, HRG, LGALS3, SLC27A2, GRIK4, BRAF, P2RX5, DVL2, EFNA5, COLEC11, EGR1, CDK4, RPA2, HADHA, PRKAA2, EDN1, UGT1A7, SCNN1A, CDKN1A, BNIP3, HDAC6, CAMK2D, IFNA16, BOLL, HYAL2, INO80E, SLC37A2, RPL5, ATP5MC1, CCL11, PLA2G10, DHTKD1, TPCN2, RMDN1, CNTNAP1, SLC4A11, GPER1, TIPIN, SOX18, NPM3, CEP131, RAB26, PHF24, CHRNA7, RAD21, DDAH2, IFT74, HSPA8, KRT1, POSTN, P2RY1, EXOC4, TRIM15, CCDC51, GFI1B, CDON, ROCK1, HES1, MED24, GLYAT, EPX, BABAM2, MBOAT4, NEUROG1, PFKL, MGAT1, TMEM53, WDR82, CENPS, PSME4, EPC1, SCARF1, GRIP2, C2, ARHGEF4, VEGFA, ATP6V1G1, PRKACA, SAPCD2, ELAVL2, SPP1, RPS10, IL12A, GPX8, IFITM2, KCTD3, CHD8, OPTC, GLO1, HAVCR1, ENPP3, HTR2B, FAM9B, LDHC, LSM5, XYLB, SERPINE1, PPP3R2, RSPH1, ZNFX1, WRAP73, TGFB3, FAM8A1, PSEN1, ENG, FGF23, NRARP, ARMCX3, MEIS3, KITLG, USP14, CUBN, CREB1, P4HTM, CTDNEP1, PHF20, INSR, LTBP4, STK40, PFKFB1, GPRC5A, XDH, CD36, DOCK7, BCL3, NUDT3, BRSK2, SGCB, CDK5R2, PPP1R3F, LRP6, PPP6R1, STX1B, RRM1, FZD3, TMEM168, CLTB, PIGM, HSPB1, ITGAL, SPRY2, CD40, BIK, THRA, CACNA1A, CXCL6, NOD2, TSPY8, LHCGR, EIF4G2, LDLRAD3, SLITRK1, GABRG1, TP53BP1, EFNB2, PDCD6IP, SLC25A30, IRS2, EGFR, NOMO1, UBE2B, FERMT2, CENPF, DARS2, MISP, CYP7B1, WRAP53, MEF2C, CITED1, CILK1, TIMM13, CD177, SLC22A1, CEP57, TTLL9, KAT2A, FGF1, LRP5, SMO, SLC9C2, P3R3URF, MAPT, DDHD1, SLC6A3, GSTM2, NOS1, FEV, BBS4, MVD, CDC42, RNF34, SHANK3, EGLN2, MTRF1, GATA1, WNT1, JAK2, PTEN, VIPR1, PIH1D2, FRMD7, VSNL1, HLA-DOA, GJA5, CEP192, CFAP45, GSK3B, PLCG2, CA5B, MAP2K7, RBM14, SRC, PARP14, DNM1L, GSTO1, RUVBL1, CORO2B, MVK, KIF18A, BBC3, MSH4, EEF2K, ETF1, GOPC, CCL21, KIF13A, HOXA5, SHMT1, ASH1L, ARL3, ZDHHC5, STK11, FZD10, FXYD4, EFL1, RAD1, RETN, SH3RF3, NDUFA5, CD40LG, DMTN, LCE2D, FERMT1, NAA16, CASS4, SMPD1, OR2A4, PLA2G6, TMEM102, SLC7A13, DPF3, H2BC9, ZRANB1, ID4, CHRNB2, PHF6, SORBS1, NSUN4, INHBB, ZFP36, THY1, STMN2, PTPRS, AQP2, FFAR4, MAP3K5, KCNK17, PLCB1, BAIAP2L2, CALM2, CATSPER2, RFFL, FAHD1, NSG1, KCNE3, GABARAP, PFKFB2, HYAL3, CBFB, CD38, CCT8, VCL, DUOX1, TLE5, ESCO2, NRP1, RPL38, ATG4B, DAPK3, DAB2IP, LRRC55, STC1, FGF2, EHMT2, CAMK2B, EPHA7, GDF3, LIMS1, DYNC2I1, DDHD2, PTPN3, THBS1, RC3H2, TIMP4, KRTAP20-1, GABRA3, B4GALT5, RB1, CR1, DMBX1, BAIAP2, BMP2, TRIM10, SLC6A11, CLCN6, CRYAB, ARL14, KCNA4, PTCH1, RGS7, CDCA8, TRRAP, DKK3, RWDD3, NF2, PSENEN, SLC10A5, P2RX4, SYT7, SOX4, YWHAH, CLIP3, CX3CL1, OGN, INKA1, PML, CFLAR, SDR9C7, CDK5R1, MMP2, FLT1, SMG6, MTNR1B, PRPF40A, RPH3AL, BFAR, CACNB4, CDK6, KPNA1, CCN4, NPHP4, DPYSL5, TPBG, FCGR1A, CARTPT, FBXL2, FKBP6, TNK2, NIFK, C5AR2, RECQL5, SAP130, FGFR4, HSD17B11, ELN, PLEKHA1, TRIM38, MYO15A, E2F1, GXYLT1, SLC31A1, CACNA2D1, GPS2, FEM1C, PDCD1, DNMT3A, TMSB4X, PPP1R1B, TMEM39A, STAT2, BMP4, CSF1, SNRPE, CTSS, FCGR3A, IFNL4, EBI3, FBXO2, DERL2, CCT4, MSH3, PDGFA, PAX6, USP13, DALRD3, ARMC12, NDUFV1, SCN11A, USP17L20, SMARCD3, HMGB1, GABRB1, IP6K3, LRRC8A, COL25A1, ORC1, CEBPB, SNCA, IL5RA, FBXO7, L1CAM, IER3, MEPCE, DHRS7B, VDR, KCNIP2, KIRREL1, CHEK1, EMP2, LARP4B, COL4A3, HIPK2, AUH, PRAG1, CORO1C, MAP1A, PEX5, DENND3, IL4R, LDLR, SLC35B3, FYN, CFAP100, COPG2, HAVCR2, ODAD3, CD80, P2RY2, NCBP2, GRIN1, FOXG1, LIX1, NR3C1, FUT8, THG1L, PRMT1, BTG2, SLC75A1, OR1C1, DEFB104B, HTR1B, SLC2A3, PDGFRB, HS3ST5, CDH26, FKBP1A, F7, CDH9, GCH1, JAK1, CDX2, RIPK1, MESP1, RIMS4, IMMP2L, OCRL, GPRC6A, VAMP2, MT-ND4, EXOSC7, ATP6V1G3, CFHR4, CAMK2A, TRIM21, SF3B4, MSH2, ZC3H12A, PKD1, GLYATL2, PCDHGA12, PPP3CA, SLC5A8, DHX57, METRN, PNPLA3, FKBP1B, CALM3, SLC8A1, NDUFB1, CHEK2, MAX, NUP62, UFM1, CLIC4, MRPL51, AK3, HDAC2, CASP3, PELI2, FLNA, EMX2, RAP1GAP, STAG1, PRG2, LMOD2, CCN2, MSGN1, CCNP, CYP2A7, KAT2B, CD53, SERPINH1, RABL2B, IRGC, NFATC4, INHBA, P2RX7, MTARC2, SLC1A2, PDLIM1, CCNE1, SETX, TYROBP, CETN2, CBLN2, TNNI3, OPN3, EFNA1, CLDN19, CD9, SUFU, SPAG16, SPDYA, POU4F2, HCK, PRKCE, CABP2, MSN, CLDN11, CBR1, GRIN2C, BAX, MMP12, SLC28A2, TLR4, TAF4B, RANGAP1, YIF1B, DDB1, DNAAF19, INTS4, FOXM1, RGS2, LRRC24, DCTN2, MAP10, NCAN, CROCC, SNX33, LYPLA1, TRPV4, DNASE1L3, ZMPSTE24, SLC4A2, PARK7, PFN3, KRT19, CTNS, SUPT6H, SDHAF2, COL9A2, PTCD1, IL10RA, PIGO, KDM4D, SOX11, EXOC7, ATP6V1E1, NLGN4Y, PTGS2, CEP128, PLXNA4, ATP1A4, SIRPA, GNAZ, BDNF, FGF7, MYCBPAP, SPTBN4, HEATR5B, KIF20A, FOXP1, IFT57, BMP1, LIF, CDKL3, COG4, CUL4A, ICAM1, PAK2, ERLIN1, PLAA, RSPO2, EDEM1, FCER2, KMO, CARM1, RAD9A, FCER1G, DET1, MAPK14, KLRC1, CASP8AP2, IGFBP2, BNIP2, HOXB7, SPAM1, CBLN1, SLC25A13, SLC10A7, S100A10, PSMC1, HPCA, SLC27A1, HMMR, SIRT1, JUN, DGKH, RAB27B, TUBGCP3, CUL3, KCNJ12, NUCB1, CAPZB, TLR7, CCRL2, SHH, NFASC, PTPN4, RAN, IAPP, HSP90AA1, PDXP, PWWP2B, ATP2B3, ATP2A3, MPHOSPH8, KLF7, PLA2G1B, HDGFL2, HRAS, MOS, KLK7, RAB13, CD226, FOS, KCNA6, IGLL5, CCNI, EXOSC6, YIF1A, PDPK1, ITGB1, STX16, ROM1, KYAT3, XBP1, SLC6A1, TREM2, IWS1, KCNH1, UGT2A1, ST3GAL3, ZWINT, OR2F1, MAP2K2, RHEX, ERBB2, PRDM15, GSDME, HTRA4, LST1, DBNL, ATP5IF1, LATS1, BHLHA15, MYL4, SRI, CSH2, IL17A, DNM2, GALNT12, MAP2, H2AB1, APP, SYT12, PTPN2, CDKL5, GAA, ERC1, BRCC3, NDUFB8, SNAP91, HYAL1, INS, PADI4, C9orf72, PRSS12, CYP1B1, SIRT7, DLG1, ARFIP2, NLRP3, RAB31, DVL1, MMP19, CRYM, ITGAM, LRRK2, GPCPD1, SKA1, C1QTNF1, FIMP1, CHST5, ZDHHC16, GLRA2, SP3, SRRM1, PLEC, FZD8, CST1, ATP5F1E, AKT1, PCGF2, AVPR1A, CLU, TRIM16, CD300LB, SKI, CILP, ZMYND11, TRIM13, BCAR1, LMNB1, TMEM231, CLSTN2, STOML2, SPHK1, PIK3R4, SCX, BBS7, LIN7A, GPR157, GNAT2, VAC14, RIOX2, CXCL13, MERTK, RARG, CC2D2A, CPSF4, BLNK, VCAM1, POU4F1, ATP9A, MMP16, PRKCQ, CALR, CSF2RA, GPR20, CDKN1B, UIMC1, TWIST1, IL13, GAS6, PAK6, NCKAP1, SPACA3, GAS2L3, MEAF6, WNK3, PARP3, CLPX, NDUFV3, CTSZ, FMC1, CYP11B1, ATP6V0E1, PDK4, CATSPERE, CCN3, BOD1, RHO, CD46, MGARP, TRIM67, STAC, GABRG2, ATP1B3, GP1BB, NAIP, PDK2, RGPD8, VAMP3, LONRF3, NOTCH1, TBX3, OR10A5, PTPN6
